Source: Rummagene, which extracts columns of genes from supplementary tables. Genes are given as human symbols even where the study used another organism, and not in the table's order.

Genes (18): CACNA1D CLCN6 CLIC1 CLIC4 GLRB GRIA2 GRID1 KCNAB1 KCNB1 KCND2 KCNJ10 KCNMA1 KCNN3 KCNQ5 NALCN P2RX7 SCN1A VDAC2
Column: srep11593.nxml--Gene_symbol
Caption: assigned the 18 ion channel genes as an ion Channel based Gene (iCG) signature (**Table 1**)  iCG signatureCACNA1DCLCN6CLIC1CLIC4GLRBGRIA2GRID1KCNAB1KCNB1KCND2KCNJ10KCNMA1KCNN3KCNQ5NALCNP2RX7SCN1AVDAC2

Paper: PMC4522676
